Paper: PMC6347978
Source: Rummagene, which extracts columns of genes from supplementary tables. Genes are given as human symbols even where the study used another organism, and not in the table's order.

Column: GHFBB-11-S085.nxml--Gene_Name
Caption: 34 isolated ones were obtained. Hub nodes of backbone network are tabulated in the **table 2**  Hubs of backbone network are presentedINSAKT1TNFPRDM10ALBIL6INSRGAPDH
Genes (8): AKT1, ALB, TNF, IL6, PRDM10, GAPDH, INS, CXCL8

Column: GHFBB-11-S085.nxml--display_name
Caption: 34 isolated ones were obtained. Hub nodes of backbone network are tabulated in the **table 2**  Hubs of backbone network are presentedINSAKT1TNFPRDM10ALBIL6INSRGAPDH
Genes (8): ALB, TNF, GAPDH, PRDM10, AKT1, INS, INSR, IL6
